Paper: PMC8858288
Source: Rummagene, which extracts columns of genes from supplementary tables. Genes are given as human symbols even where the study used another organism, and not in the table's order.

Column: 401_2021_Article_2402.nxml--Mutation_status
Caption: = 73 or FTLD-TDP (n = 97). The FTLD-tau group included PiD (n = **1**)  Patient demographics and pathologic characteristicsMAPTC9orf72GBE1GRNTBK1
Genes (5): GRN TBK1 GBE1 MAPT C9orf72
